Paper: PMC9663306
Source: Rummagene, which extracts columns of genes from supplementary tables. Genes are given as human symbols even where the study used another organism, and not in the table's order.

Column: 41590_2022_1325_MOESM19_ESM.xlsx-ED_Fig_5h-Unnamed_1; 41590_2022_1325_MOESM19_ESM.xlsx-ED_Fig_5h-Unnamed_19
Genes (5): IL6, CXCL2, TNF, CCL20, GAPDH
